Source: Rummagene, which extracts columns of genes from supplementary tables. Genes are given as human symbols even where the study used another organism, and not in the table's order.

Genes (1134): GTF2H4 CRCP ATAD5 PSMB3 DHRS13 NUP155 SLC4A11 TM9SF1 NCOA6 HAGH SNX22 CCDC22 PLCL2 GXYLT2 RNF121 PLXNA4 PKHD1L1 ACTR2 ACOT9 MRTO4 NDUFA10 RNF4 CDIPT EXOSC10 FAM149B1 REEP2 ATOH8 RARB PEX5 EXOC1 TBC1D1 PUDP MTFMT PIPOX CES5A ALKBH6 QRICH2 MYO1D SNRNP200 DCAF17 RNF20 HEMK1 GMPR NUP43 PPP2R3A SUV39H2 IMPDH1 NME6 PITX2 SLC25A21 SPAG9 RGMB MORF4L2 AGTPBP1 WDR4 CCNT2 XPA ATP5PB RPS19 HEXB FAM13A MLX FSIP1 RIMS2 B4GALT3 RPS4X POPDC2 GNRHR HHEX TOR1AIP2 CYP26B1 CHTF8 CRK MITD1 CDC73 USP53 CYP2R1 TEKT2 PSMA5 CS GET4 LRRC34 PTK2 GAS2L1 HAL NEK8 KLHL18 RGP1 CLCN7 RNPS1 GLUL EIF4H GRHPR OSGEP ANGEL2 COL6A3 RAB11FIP2 ENPP4 COL24A1 TLR8 EXOSC3 CMTR2 TRIM24 ARL2BP EEF1E1 ERO1B ELOVL6 CCDC78 CHEK1 TPRA1 FYN MRPS2 MRPL10 DNAH10 FGF5 NR6A1 KCNAB3 SLC39A1 DYNLL1 BBS2 GNL3 ADGB FRMD7 CTDP1 PAK5 IMMT SOX30 DHX16 COG5 JMJD4 DYDC1 LIN9 RIPK3 UGDH ZNF236 MED13L ULK4 TAGLN NR1H4 CROCC ZBTB7A NEMF BOK AP2S1 KIF2A ANKRD28 CYP4V2 TTC19 DHDH TDP1 MRPS11 JAM3 SLC22A13 KBTBD12 OGT PIK3C3 MGAT2 PODN RSL24D1 PDXK G6PD MOCOS EIF3F MMAA L2HGDH BORA RNF115 IPO9 PLPP3 DNAJA2 YPEL5 RS1 NAA38 TMEM201 REEP5 MOK CD109 INO80B POLH HSCB LETMD1 NEB ABITRAM SCYL3 RPL10A NOP14 SETD6 MYCBPAP DCAKD RAVER2 CKM PIGW ADD1 PSME4 PRKAR2B USO1 GPAM RNF146 SELENON SET IQUB PPP1R42 RAPGEF1 GCC2 NUBPL GEMIN6 NALCN CLCA2 UROC1 PORCN EIF4A2 BABAM1 GGH NVL NAGLU EPC2 PCYT2 USE1 DNAAF4 POP1 ABCC5 STAB1 TCTN2 CCNB3 TRMT61A MSH4 DLX5 PAQR8 GJA10 EMX2 CC2D2A ITPK1 CRELD2 DNAJA3 QSOX1 RAB23 FOXC2 GUK1 FIP1L1 TARS1 KIF1B LARP6 TNFAIP1 CCDC93 PPP4R4 SNX14 DUSP23 MESD HSPA9 AMN ASAP1 DDX25 PSMC5 PEF1 OPN4 OGFOD2 AGRN ARAP3 TTC29 ARHGEF38 SLC50A1 PACSIN2 ANKUB1 LENG8 HOMER1 GYG1 SAMHD1 ACER3 BRI3 PDAP1 SLC35D4 COX10 NUDC TTLL6 MRPS35 CACHD1 SDHAF2 MIF4GD PSMC2 BUB3 PGAP2 SLC60A2 ERCC3 PLA2G10 SARDH PPIL4 LRRC4C PHYH ITGA1 FGFR1 SEMA6D ABL2 PLAG1 ADCY8 POLR2D EHD3 IKZF2 LRPAP1 ALDOB TXNL1 WDR45B CTSE MROH1 POT1 RETREG2 BAAT FMNL3 RSBN1 CMSS1 NCS1 PTPRK LRP5 TMED4 OAZ1 AMBRA1 CFH RAP1GAP2 RPLP1 SRRM2 RGS7 ACBD3 MRPS18A MRS2 PI4KA MPV17 SEC14L1 IWS1 SRSF7 LRRC45 SRPRB EME1 AAGAB KIFC3 EXOSC9 NARF NKRF CUX1 CARF TAOK2 RXFP3 AVIL APMAP PHEX POLQ RGS19 UPF3A EIF4E2 TAF9 CLK3 TDO2 TMEM232 COPZ1 MORC2 SEMA6A IQCK SHE WBP1L THUMPD3 EPRS1 CCDC124 PLEKHA2 SCUBE3 SMU1 OSBPL6 CTDSPL2 VPS26A CPB2 CCDC92 AHCTF1 MME CHST10 BMI1 AXDND1 CRYL1 PLA2G12A KLHL12 ABCA3 CDK9 TTPA CPLANE2 USP15 SLC28A3 LRRC9 HNRNPA2B1 PIGX TAF1 EDIL3 BBS9 RCOR1 MASP1 NUDCD1 SOCS6 TRABD2A ALOX5 TLE4 PSMG4 CKMT2 ITGB6 SMG5 TPPP2 TMBIM6 CCDC88A NDUFS4 RIC1 R3HCC1 MAP2K6 TRAPPC4 PSMA8 TMEM150B UPB1 MND1 PGAM5 MRPS18B SCN2A ADGRG7 RACK1 PRDX3 RPS21 WDR18 NPHP3 ORC4 THBS1 ATP10A KIF4A SFXN5 CTSV MMS19 TTC27 WIPI1 CABIN1 TSTD1 TPH1 ZDHHC17 KPNA2 CDC5L EFCAB5 PRKDC SAP30BP WDR17 SLC4A3 BARX1 PARP2 TCERG1 ATOH1 SI RAD54L2 TNN RTTN USP47 ARHGAP15 GMPPA TMEM126A PRR14 ASCC2 GPATCH4 ENDOU ZCCHC13 UBR2 DAAM1 MOCS2 AP2A2 LARP1B AURKB KDM2A PPIL2 ARHGEF17 GMEB1 RPRD1B UROD PAAF1 SPATS1 RAP2B MYL7 FSD1L SELP TDRD5 MDN1 MGAT5 OXCT1 RASSF2 DDA1 FKBP8 ADSL TUBA1B DNAI7 SNRNP70 BICC1 ERN1 DOCK7 TRAPPC2L LYAR SOWAHA PCMTD1 VRTN HCFC1 GAD2 PCBP3 INTS3 KIF13A SH3PXD2B GJB1 KIF6 STUB1 WASL DDX24 DGKI MRPL48 DNAJB11 ITLN1 PAICS UBAC1 BOP1 CA7 ROR1 PGLS EOGT EXOSC1 CXXC4 PLA2G4A FGF13 MYLK DNAJC2 RC3H1 GSTM3 TNXB LPCAT3 LAMC1 CA14 COL6A2 PSMB7 UBE2I DVL2 MGST1 USP19 PRKCI UQCC2 BSDC1 GTF3C5 STK10 ELOC HYDIN ELOVL7 PGAP1 POLR2E TAF1A ONECUT1 CAPZA2 PDCD6 IFT172 POLR3H RRP15 ASNS YEATS4 POMK MRTFA CCT3 CDC42BPB RNF181 RPL6 MAMDC4 MEP1A RPS6 GDPD1 USP51 PARP1 STRAP BTF3L4 FTH1 SMNDC1 KDSR PISD PIM1 BNC1 JRKL BTRC SRSF4 FKBP1B NMRK1 GJC1 PRPF18 PTPDC1 TTN FOXN4 TPMT MAT1A TRPC1 ARIH1 PLPP4 SLC25A26 APEX2 RUFY1 RBM8A ATP6V0A1 WAC GCNT1 SYNJ1 TBC1D15 SLC7A7 PARL ALAS1 CNOT1 PSMA4 SIK3 DCLRE1C LRRFIP2 ZNF280B HMGCS1 ASPDH ZDHHC21 BCL11B ATP13A3 EIF2B5 CDC42EP2 COL15A1 CARHSP1 UGGT2 PCNX4 DCDC2 EPG5 WDR24 HPGDS SHPK MEAK7 TIPIN RBM18 MEF2A VPS26C NTPCR C4BPB SLC22A15 CHCHD3 NADSYN1 CCNI FZR1 SPAG7 CISD2 FICD MAF1 SEMA3C AREL1 SLC35B1 GEMIN7 USF2 SUPT16H UBLCP1 RPL9 WBP2 VPS52 KLHL7 SH3GL3 RNASEK RABAC1 ARL5A OIT3 MED28 MRPL12 LARGE1 CCNQ HSD17B12 ZBTB35 AHCY VCPKMT FOCAD CR2 GALNT7 CCDC191 SSH2 CLTA TBC1D16 RNASEH2A FRG1 TGFBR2 PUM3 B3GALT1 TMEM164 ZFAND5 ENKUR KAT6B TMEM94 NEDD4L PPP1R13B GPI PPAN ALDH2 DENND4C CD2BP2 XYLT2 TMEM231 LRRCC1 TLCD5 ADTRP SEC23IP RET NBEAL1 CD151 FCSK ILF2 KEAP1 MELTF RFC1 XPO5 CRY2 USP13 FRMD4B ATG2B EIF4E SKIC8 MFSD6 SPTBN1 CDAN1 RAPGEF4 PXDN NDUFA8 PSMA2 NFXL1 TMEM26 CAD LNX2 ENPP1 TICRR CDA PI15 DPH5 SLC5A8 JMJD6 CIAO2B B3GLCT SLC38A9 KLHL24 SYTL4 UXT NDUFS7 GLOD4 IFI30 ATP6V1A ERICH2 GOLT1B MRAS PDE12 ZCCHC7 NOVA1 MDGA1 SNRPA RADIL SLC36A4 DONSON NAA40 SLC3A1 LIMS2 SLITRK1 RNASEH1 IST1 DNAH2 MEST MLXIP CYCS CHEK2 CCDC174 CDC40 ADAM10 SEC13 COPB2 METTL27 TRAPPC2 IVD FABP2 NAA30 RPL13 PDHB NID1 WASHC4 PAN3 TMEM254 GLYR1 TMEM184C ATF3 ANKRD66 TSPEAR FAM20B TANC2 AAR2 SLC23A2 AS3MT DNAH1 ADGRD1 DHRS11 PTS MASTL RANGAP1 SCO1 SLC22A4 DCK TMEM45A LMAN1 NFS1 NT5DC3 NFYC SMARCC2 BRF1 BAX CEBPZ SORCS3 LCA5 ALMS1 MBD2 STAG1 AIFM2 LCLAT1 PLCG2 CILP DIP2C CELF1 P4HB EEFSEC TRIT1 PIGA METTL18 ZW10 CLEC16A ARRDC3 SNX8 SH3RF1 ZNF277 RAB27A DRC4 NAB1 IARS2 PBLD MINPP1 TSPAN18 DHFR UST KARS1 DSP PMVK PRSS23 PTPN12 PGK1 DUOXA2 MPC2 SHMT1 SART3 KDM4B PHIP WIPI2 NUP58 PGS1 TSTD2 TONSL FBXW11 ANKRD45 ESCO1 SHROOM3 NUDT14 BMPER LRRN3 LONP2 NOTO UTP23 ANKMY1 GNL1 EMC10 PRSS38 ZBBX KLF8 GNA12 SMC3 ANO3 TMEM107 RABEP1 PLSCR3 STARD5 PM20D2 SLC35F1 VPS41 CLNS1A PRKCH CAND1 TIMELESS SIL1 SNX2 CEP78 FUS SPATA18 ARF6 ARL1 SCAND3 EFR3A EBNA1BP2 ERCC6L PGP UCKL1 THADA BOLL TYW3 LRP6 CHRM5 YAP1 SRD5A1 RASL11B ENKD1 PMPCA URM1 RNFT1 DNM1L ABCB11 OGDHL PLCD4 DPYD SLC39A13 DNAH6 GFUS RCE1 HCCS PREP OTOGL ARSB FHIP2A RABGAP1 PRXL2B SIRT2 ARPC5 GRID2 DENR E2F3 DENND5B USP49 FEZ2 SLC25A44 TSSK4 WDR44 ZNRF1 PPP1R12A KLKB1 TFG TMEM87A F13B SLC16A8 RPL3 PNMA2 H1-0 DTD1 PFDN6 KANK1 COMMD7 SCN8A WDR76 DUS2 GNS EPHA5 RRN3 NAT9 SAR1B PRPF19 QRSL1 HPRT1 LMBRD2 WDR13 CHTF18 SH3BGRL3 TCF4 UQCRC1 SURF1 CEP170 SSTR2 HSDL1 PTGR3 STX7 IARS1 MRPL42 POLR2I AXIN2 FUT7 SH3GLB1 MINDY1 CCNK MRC1 PLS1 UBR5 ESRRG PTPA NPHS1 SERPINI1 APC2 OTUD3 PCSK2 ERBB2 COX11 LRRIQ3 TMTC2 SLC30A1 ERICH6 RUNX2 PIGF DLC1 HMOX2 MYH3 GLCE FABP6 THOC3 MRPL19 EML6 PLEC KLHL38 RPTOR GSS TMEM115 ATP5F1D DERL1 SPTAN1 PYGO2 UAP1 CTBP1 ANKRD13C HDHD2 MARS2 BBS7 CTSA PPP1CC TMEM18 ELSPBP1 SMTN ENTPD6 RTKN2 XKR4 GPC5 MRPS33 ZMYND12 COPB1 FBN1 NIFK ACVR1C OMG MKRN1 PRKRIP1 SRP68 RAE1 NME1 SFPQ B9D1 SCO2 TAF6L ETFRF1 FBL SLC26A11 TMEM181 SLC35A2 SMAD4 SVEP1 RPS17 ZNF622 PTPRR CHSY1 INSR SMARCB1 HMCN1 ZCCHC10 RIDA DNAAF5 CCDC85A RAB3C LYPLA1 PKD2 FIS1 RPF2 WDR38 SBF2 COL12A1 TTC9B GOLGA4 DLAT CARS2 PTPN23 ADORA2B AHI1 ABCC1 SUGP1 YBX1 TP53RK GTF2H3 ZCCHC24 ANKDD1B PAX7 ACAP2 MED27 SEMA5A ROPN1L HSDL2 CCDC83 SLC43A3 MED25 FAN1 AGPAT3 PRODH ZMYND10 ABCG1 PLK4 FHDC1 IGF2BP3 CALML3 SLC1A2 YIPF6 YIPF3 CFAP58 INPPL1 RPS15 VWA3A CDC123 DAZAP1 TMEM135 MCRS1 ITSN1 FIBCD1 HHIPL1 ZBTB48 AGBL2 GAN SDS OSTF1 PRKAG1 CNKSR3 GBE1 CLDN14 SFTPD VDAC1 SNX7 SLC22A16 ECI2 LTK TM6SF1 EMG1 FREM2 HSPB1 NUDT1
Column: 41598_2023_47429_MOESM2_ESM.xlsx-Supplemental_Table_22-Unnamed_23
Caption: on the previously estimated genome size of 602 Mb (± 173 Mb))22 (Supplemental Table **S1**)  Supplementary Tables

Genes (482): SAXO4 CALU METTL22 MAPK15 TAPT1 PCNA ECM2 ATF6 TRPC1 APEX1 IQCB1 MED11 GALT TYW2 ENPEP ERH SLC39A12 TFAP2D IZUMO1R PSMD14 CKAP5 IRS4 TMEM184B KMT2E SLC5A9 TMEM127 GTPBP2 KIAA0930 DDX42 BET1 FBXO42 ORAI2 EXOSC4 TP53 PFKM UNG SPR NUDT17 GSTM3 SMTN PPWD1 INTS6 BET1L HPGDS ZMYND19 GIGYF1 UNC119 DNAI4 TIMCC LFNG SPOPL PUM2 CCDC170 MGST3 DRC5 SETD9 IDS OBI1 TRAPPC12 ITGA6 POLD3 ACOX1 PIPOX APMAP NELFB TOGARAM1 MUC6 PRCC POLE3 RPL3 COLEC11 CES5A ZCCHC8 KREMEN1 CHKA KDM4C SCD KIF11 TMPRSS11D VASH1 KLHL2 SLIT2 PSTPIP1 RPP14 MIS18BP1 RALGPS2 MME VDR IL17C EMC1 GP2 HIF1AN MAPRE2 GLDC RIOK3 PNPO NEB SMARCC2 MST1R SLC30A6 KBTBD4 PI15 FBXO4 SRRM1 NOL8 FBL KDM6A HGSNAT UPP1 NUP50 NCKIPSD PTPN1 XRCC2 AGBL2 TARBP1 DDX39B NDUFV2 NOSIP AAMP CLDN14 KSR2 WRN MASP1 TASOR SNX19 IQGAP1 FUNDC1 INPPL1 KLHDC10 AP1G1 RANBP3 BACH1 TSPAN5 GATD1 CHM ADD1 HSPA8 TSR1 WDPCP CTNS ARHGEF6 MLXIP ZNRF1 RGS19 MRPS26 MTNR1A TAX1BP3 GSTM4 SVEP1 URB1 B3GALNT2 ELOA TMEM131 RPS15 CEP20 GPD2 TUFM TTN PLPBP PARP14 ROR1 AVPR1A KIAA1586 TTC39A GULP1 MMP2 MYPN MVD RPL8 CCDC43 RHOQ ZNF532 LRRC4C PPP1R12A SRRD UPF1 AKTIP EFHC1 KTI12 CHCHD3 MFSD6L DAP3 DYNLT4 ACTL6A CENPV PCDH9 TGFBI UBXN6 PGAM5 ACYP1 VPS72 NUDCD2 DHRS4 CEP97 HEATR1 HPCA ODC1 DYNC2I1 ADAMTS3 FGFR1 GFOD2 RPL35A NOL10 ATP5PB NDUFAF5 SIK2 PLS1 UCHL3 LAMA1 MPDZ SMOX USP53 CYP4V2 VPS33B PRKCH SF3A3 SH3PXD2B CAP1 WFS1 FAR1 ITPR2 ABCG2 KANSL1L CA4 VAMP3 MAEA TPBG ABCD2 DEF8 AP3B2 CD209 LMBR1L CD109 ECI2 UTP3 CSMD1 TIE1 SLC9A8 RSPH3 ADGRG7 NDRG1 RILPL1 NBEAL1 SFPQ PHGDH RPL9 CDC25B TBXAS1 MAB21L1 RAD18 UBE2R2 GLIPR2 TCP1 MRPL13 HGS SNX7 WDR19 FRMD4B COBLL1 CCN2 HUWE1 SLC25A22 SUOX TEKT1 SELENOO ZNF236 PDIA4 GPD1L FHDC1 SYF2 SERPINA11 FHIP1B ATP6V0D1 COQ5 MAPK7 NIT1 UBXN1 ITIH2 IPO5 PYCR1 GPATCH2 CETN3 CROT TRAPPC3 NAV3 SLC43A2 RSRC2 SLC25A46 SLC6A6 PSAP WDR88 TTC8 ATP6V1C1 SRSF12 USP24 MAD1L1 TTPAL CDO1 IRX6 GRWD1 TOR1AIP2 OLA1 FLNB HNRNPA2B1 COMMD4 MBTPS2 GINS4 LPAR1 DHRS11 RSPH14 GPHRB PPIL6 NAXD SLC16A12 PPIP5K1 FAABTP DYNLT5 BHMT OTOGL SLCO4A1 KIF3A HPDL ZFR MSH2 NUS1 CDK1 SMC2 DCTD WNK3 ERLEC1 PDIK1L UFSP1 RNF157 ABRA DAZAP1 RPS21 HTR1A TP53I3 MED20 PRSS38 RPL5 PCDH19 KIAA1614 MNAT1 ALG2 CPSF4 DACH1 DNAH11 LEO1 SSTR2 TRAM2 EPHA5 AADACL4 IPO4 GART ANAPC1 IGF2R VCL CAMSAP1 FARSA CCDC25 GALNT7 KAT2A FHIT CREB3L4 TMPO PTPDC1 AK2 NICN1 UBE3C CHIC2 ABCA3 COL12A1 ATP6V1F RPS25 ACP6 EBF1 SIRT4 UCK2 TNNT3 MRPL51 CLEC4A RAP1GAP2 CPB2 EPHX4 SMYD5 EEIG1 DPH6 TUBG1 TGS1 UGP2 DCXR PPP1R16B PIR DRC9 BLNK SEC23IP DEPDC7 NUDT8 CDA TMPRSS9 UPF2 MBTPS1 DAPK1 SCMH1 CSRP3 ADAMTSL3 CHN2 SLC25A10 LRRIQ4 GPT2 MIOX ABCA12 TSFM RAPH1 AMD1 RARB TM7SF3 TNXB SLC38A5 GCDH SEL1L NHP2 FIBCD1 ZNRD2 HSP90B1 CFAP46 WDR76 UBR5 POLDIP2 DERA DZANK1 KCTD16 CHCHD4 RAPGEF6 DHRS13 DPCD ETF1 ZFPL1 CAPS2 MMP13 ITPA SLC25A28 UQCRFS1 GPALPP1 FUT7 RAC1 VWF PLA2G4A DNAJC12 FGFR4 CORO6 KRIT1 CAT TEX2 TTK EML6 PKM NUBP2 PMS2 MAP3K7 FUBP1 NAA60 ATP23 LBX1 MGAT5 DNAH10 MYO1E SNCAIP SLC22A15 TRIM37 LRRC1 UNC93A RIOK2 KLHL15 CCZ1 RAI14 SRSF9 ATP8B4 MAP1B CSNK2A1 OTUD1
Column: 41598_2023_47429_MOESM2_ESM.xlsx-Supplemental_Table_23-Unnamed_23
Caption: on the previously estimated genome size of 602 Mb (± 173 Mb))22 (Supplemental Table **S1**)  Supplementary Tables

Genes (1336): ALPL CLSTN1 TMEM106B EEF2K MAD2L1 USP16 LIMS2 SREBF1 SLC35C1 YIF1B USP35 ZIC4 U2AF1 UTP20 DCUN1D1 JAG1 WDR54 MME RPL21 EXD2 EIF3M RAD21 NMNAT2 SLC12A8 POLE2 IDH1 TAF2 DCAF15 HAND1 OXLD1 RIPOR1 PHLDA3 SRP19 MORN1 ADAMTSL4 ANGPTL6 DHPS PTPN3 ZFYVE21 CHRNB1 NUP160 DYNC1H1 WAPL NUP98 RNF2 EIF4H KDM8 MAP3K4 NKX6-1 CIB1 XPR1 TNPO1 CNEP1R1 CNIH4 ZBED5 NDUFV1 SLC6A4 ZMYM1 SNTG1 SLC7A7 RPS2 ZMYND12 ENDOG IFT38 C2CD3 TADA2B ENPP1 TRIM24 LPXN DMRTA2 PDSS1 FNTB CD82 BAAT LITAF HSPG2 CCDC47 GMPR ADAM17 SECISBP2L SPPL3 DDX1 ANGPTL7 CDS1 PIGZ SDR16C5 TMEM181 ASB1 SEMA6A ACO1 SNAPC1 CCDC6 ACAD8 FRMD8 RPE MAP2K5 FCGBP TMEM62 TPST1 SLC49A3 FHAD1 GAS2L1 DDX31 DRC9 SIL1 NALCN TBC1D7 CCDC39 AVIL EIF3H APPL1 MOB1B NDC80 HECTD1 FAM151B SFXN1 SLC9A2 RPS14 UPP1 GDPD4 PTPMT1 DCBLD2 PIGG WDR81 SLC66A1 STARD5 HNRNPLL TRMT1 FAM3D PEPD POLE3 AQR PRSS3 TMPRSS11D RFK LRRC1 MTR MYCBP2 SERPINI1 PLPP6 SLC8B1 PABPC1L SPOPL MPV17L2 SARNP ZNF532 TLE4 RPS5 DYNC2H1 VPS13A CCDC40 ELSPBP1 MTMR2 PIK3CB ADGRL2 POGZ NT5C2 EIF3G ETFB IQCK MMP2 AKAP7 EDIL3 CCNT2 TIMM44 DCPS CHST1 NUP214 AK7 MGAT5 SRD5A3 FCHSD1 PSMD10 ACER2 HSD17B7 PUS10 XBP1 PAK1 SMYD4 TMEM45A CSAD MRPL54 GJC1 TUBA1A FKBP15 SMARCE1 ZNF341 FUZ RABL2A XPOT CLCA2 OTUD1 GAB2 NHEJ1 MASP1 SGPL1 AGAP2 SBNO1 FGFR1OP2 ARL6IP4 TTI1 TENT4B ARL13B PTPRG SLC66A2 MYL7 MOB4 SAT2 FRA10AC1 CAMK1G MTHFS RAB39B IVD MTRR VAV3 DNAJC12 RBKS LCLAT1 RRP12 NFXL1 ANAPC2 PCBD1 MSL3 NAPG TPO RCOR1 ABHD13 AKR1A1 TDRD1 DYNC1LI2 TIMP2 GEN1 CDKL1 PLCB4 PSMD12 ENPP4 PSME3IP1 PES1 KLHL13 PAQR8 CPSF4 DYM PPP1R37 GORASP2 AIDA CALHM5 EIF1 KCNN2 GEMIN5 HUNK FERMT2 TAF1C TALDO1 AGBL4 TSC22D1 EIF4A3 COL22A1 RHOU PRMT3 AP3D1 NTAQ1 ZFYVE9 RAD50 EIF5B ITIH2 MIPOL1 TRAF3IP2 CD109 ATP1A1 FLOT2 GAA AMBRA1 CD151 PGBD4 ROR1 JUN SAMD8 LMX1B HSD11B1L MRPL24 SCPEP1 FARSB CXXC1 LRP11 SURF4 STX4 RPL34 RBBP7 RFC5 IFT20 PLEKHA8 LYSMD3 DPAGT1 NME5 YLPM1 SMAP2 LARS2 OXA1L CNPY4 DAPK1 DOCK5 BCL3 DDR2 NXT2 SPIC UFC1 TYRO3 MYH3 PCNT ADCY9 FABP6 GADD45GIP1 NUCLEOLIN GNPAT EIF4G2 SYTL1 NOXRED1 SFT2D3 HEATR6 HIRA GLT1D1 BRD8 ISCA1 SEMA4A DNAAF3 FRMD4B BCL2L1 COMMD10 HDDC2 PANK1 VPS4B NR5A2 RRAGC ACKR3 SLC5A8 CCDC33 VPS36 NCOR1 TBC1D23 IDH3B PIP5KL1 SLC40A1 XPO6 PPIP5K1 SLC36A4 SGSM2 SREK1 NFKB1 RSPH4A KLHL30 CALML4 DLG3 SLC9B2 ADIPOR1 RPN1 POLA1 TRIM9 NIPSNAP3A OSR2 PACRGL NFATC2IP OTOGL CDC25B DNAJC9 C2CD5 MKS1 TXNDC11 AP3S2 UBE3A SLC13A3 DENND4C SCFD1 RSPH3 EXOSC10 SHC1 PRPF39 RNF19B SIX1 KDM4B CRELD2 NUDT2 BLVRB COG2 ERCC8 SLC35E1 RCE1 U2SURP TRDMT1 HASPIN MID1 KREMEN1 TBXAS1 PRUNE2 UBE2E1 PPA2 GAL3ST3 EDEM3 REV1 ABI2 IMPA2 ACTR5 TXN ZBED4 TBC1D14 SLC12A4 SLC32A1 RASSF5 ACOT9 JOSD1 PKD2 RDH12 DUSP16 FRRS1 TSLIG1 SANBR MPHOSPH6 CASD1 DPM3 DNAJB13 ZDHHC17 ZSWIM2 ANAPC10 PHAX PRKCA MOXD1 GEMIN4 MINDY3 RNASET2 CBX3 ADRM1 THOC2 MRPL52 TMPPE ACTA2 RACGAP1 FBLN2 SCAF1 SLC25A22 DYNLT1 SF1 SLC35B2 FHDC1 LRRC43 GALNT12 WRN PLEKHH2 TCTN2 ALDH1L2 MCF2L RPL11 SRL YJU2B PDCD4 DNAJC2 FUT9 DNAH10 RPL7A ZDHHC2 UBXN1 NPC1 USB1 CCND1 SLC30A1 DNAJC21 MKLN1 CERS3 CDA HMBOX1 CLYBL ARHGEF11 NNT LRSAM1 ADAMTS6 KLHL31 FAT2 PLSCR5 BNIP1 METTL17 PLA1A IKBKE OSBPL1A VPS13D TRAPPC10 SLC22A5 ACSS3 TPSAB1 KDR CEP19 GGH ABCA12 MKI67 TRAF4 EED EPHX1 CAMK2D FNIP1 PRSS12 PGAM5 UTRN GNAT3 CIMIP2B SSR2 OTUD6B NAXD PUF60 FBXO32 SLC16A12 DIP2C MAP3K1 LLPH KATNB1 PAMR1 PCSK2 TTC9B MRC1 RBPJ SOS2 SUDS3 ERCC1 LFNG NCAPG2 AP1B1 SNRPB BTBD1 NLRP2 COPE HLCS CBX1 MAB21L1 FKBP9 MOCS3 EIF4E PPIF SCAP MRPS18A TPD52L1 SPMAP2L NDUFA9 ADAP2 LDB2 DDX5 XRCC1 AHCYL1 RPS18 ZFYVE19 VAMP4 ELOVL7 ATPSCKMT DOP1B AP1M1 DHX38 MVK QTMAN KCNT2 ARF1 RPL10A UNCX NHERF1 MECOM ACOT13 WDR83 RPL36A SMAD2 PGM2 TWF1 DNAH2 SLC39A11 PPIH PHF12 RNF180 GRAMD1B CYP4V2 TMEM208 TLR6 ECPAS AHSA1 CYFIP2 RYR3 TTPA MED6 ARHGAP18 GCK MED29 RHAG PPP6C RPL8 PABPC1 PAF1 BAG6 CCDC88C TRAPPC1 TTLL1 TOPBP1 GSTM4 DISP1 SLC6A14 TTC13 CSTF1 GK PI15 IFT22 PLCL2 ALDH18A1 AGRN METTL27 NWD1 PAQR3 LIPG FHOD3 NELFA DIXDC1 GTF2E2 CSDE1 DCDC2 MDN1 CDT1 SLC61A1 IL17C ITGB1BP2 PDZK1 GXYLT2 PARP2 TRAF7 TTF2 CHAC2 WDR76 MVB12B NAXE CFAP74 HAUS6 UCP2 CASP6 MTG2 KIAA0232 MBNL3 STK11 RTN1 DYRK1A LRP2BP RREB1 CSNK1A1 CYRIA SMYD3 RPL3 KNTC1 ADSS2 FLNB NAA25 MYLK3 MCM6 PLA2G10 ABCC10 TTYH2 HTRA2 SZRD1 NCAPH FUBP1 PCBP3 WDR31 CDK15 SPNS3 STARD10 PSKH1 KIAA0513 FLOT1 EIF4EBP2 NFKBIL1 ECT2 MUS81 RBMX KIF26B NCSTN BPNT1 GRHL1 CERT1 MDM2 GTPBP4 DNASE1 MED23 MAPDA CBR3 LARP6 TYMS RSL1D1 HLF ALDH8A1 SLC60A2 MYLIP KPNB1 OVCH1 CIMAP1A GNS PIK3C2A SLMAP HABP2 CYBB HYCC1 CAPRIN1 TPM1 HSD3B7 APEX1 XDH ALDOB PIK3R1 MTNR1A TM9SF2 SLC67A1 TFAP4 ZMYND8 TCF7 RFFL PHF19 HYOU1 SLC30A9 SFTPD HTR1A DRC3 ATP13A3 KLHL21 PKM PGGT1B VIRMA EVX1 CDC16 STOM CLDN19 ATMIN METTL21A PRSS22 GTF3C6 BLNK ITFG2 AIFM3 UBE2A SCN2A CREG2 CWH43 ORC1 ARSB MEAF6 ANKS6 CWC27 AGK PSMC6 SFPQ EHHADH PPAT ARID3B BRAF EPRS1 TDP2 NCLN DCAF1 MCM8 SSR4 RPL22 TNXB RP9 MAPKAPK2 EIF3L PUS3 TMEM41A FABP7 RNF122 MTX3 VRTN ATP9B ROGDI RNASEH1 DNAJC18 TCEA1 GBF1 OGFOD3 RRAGB DRAP1 RPL13A NUP85 XPNPEP3 VAMP8 HERC1 MMADHC HNF1B WDR90 SYS1 PPP1CC EXOC8 YKT6 ABCE1 MTFMT CYP26B1 COPS8 SLC38A6 CCNL1 PSMD6 SEC31A RBM24 CKMT2 KLF16 SLC39A7 EEA1 RIIAD1 GLRX3 KEAP1 MALT1 POP4 ARG2 HACE1 IFI30 PTPRA ICE2 MARK2 ALOX5 EPN2 DZIP1L CYP2R1 SRPRA RUNX2 NSMCE1 NPHP4 H3C13 SYNE1 ITPKA LIPA HSBP1 RTP4 SPA17 FBXL13 CYP7A1 CCDC78 CLIP2 ABCG2 DDX41 LARGE1 MYO1B POMP RABL6 RPUSD2 YIPF5 CCT7 APEH MPP7 HMCN1 MELTF ARHGAP32 RTCA CNPY2 ABHD14A ACOX1 KLHL40 TFIP11 KAT5 ARAP3 MCFD2 DCTN5 VWF RAB2A OGDHL ELAVL4 GHSR TSG101 SULT1C2 HSF2 SLC38A5 EIF3K ARHGAP15 WDHD1 LETMD1 HSP90B1 PRDM13 TUBA1B UBE2D1 ARFGAP2 GNB5 EXTL3 KDM5A WDR36 LMBRD1 LYVE1 MIMS1 PTAR1 PAPSS2 SLC71A1 RP1L1 KLF7 MAEA SRF GLTP NUP205 CDC42 EFTUD2 HNRNPUL1 ADCK1 TEAD1 SLC6A15 GART ARRB1 ARMC3 RNFT1 HELQ MCEE MRPL15 PPP1R7 DNMT3B DLG5 ANLN SPRYD7 NCAPD3 MORF4L2 FECH ADARB1 MEMO1 NUDT3 ABCB7 KIF17 SLC4A3 KPNA6 METTL14 TTLL5 CTDSP2 ACOT7 MANBA CSMD1 MAP10 RAB11FIP2 PCYT2 TSR2 STK10 TSFM MRPS28 NOSTRIN BAG3 SCARB2 BOLL MACF1 ASF1A RPL5 TKFC OAT TRMT10A BCKDHA PSAP GIT2 SNRPA1 SELE GALC CFAP210 ARHGEF3 TTN EXOC3 NOTCH2 TMX3 USP7 PUM3 DRG1 COMMD2 UBE2U CDKAL1 SMPD1 USP32 KLHL23 ZDHHC21 CHRNA1 SSTR2 TDRD3 PPIB EFHB DNAAF11 TET2 CKM NUDT19 TP73 ATR DNTTIP2 AACS ATE1 APP DRC10 LRRFIP2 ARHGAP45 LONP1 ADGRG7 TBXT STX5 SMG7 RHOBTB2 TAF8 AAMP CC2D2A APTX SLC7A5 NAPRT SPDEF MAN2A1 RAP1GAP2 PARS2 PBRM1 PWP1 JMJD4 GUK1 SPATA18 TOGARAM2 OGG1 LIMK2 BCAP31 MRPL38 PAH EHMT2 PTPRJ NID1 CLPP ABCC4 GFUS RPS11 PSMA3 CASP7 CUBN HEXB SLC22A13 THOC7 MRE11 B4GALT3 ARL3 PIP4K2A CCDC60 KAT8 RASSF2 FN1 DNM1 NOP16 DYDC1 PPP1R10 ASIC4 WDR70 ENDOU MUC6 IDH3G ITGA1 NUDT21 SOX6 ABT1 CHAC1 FAM177A1 CCR3 AK2 FIBCD1 SLIT2 ECH1 DNAJC5B TMEM242 FBN1 MTAP SOWAHA YPEL5 ADGRV1 GLUL NUFIP1 TRPM3 PCDH19 SEC22B KCNIP4 KY SUCLA2 KTI12 FREM2 FBXL15 PARN KBTBD4 CAT REV3L SP7 PCNX1 ZDHHC7 MCF2 RNF25 BBS5 PDE9A GANC AEN ABCD2 GDF5 SLBP SLC17A5 SUSD2 RANBP9 BIN3 TEKT5 DPF2 NADK CCDC74A RPS27L IGFBP5 COG1 ANAPC4 GDF11 GLA PRPF6 EMC8 RPL35A CFAP65 MIPEP FRAS1 ACAD11 SELENOI TEX26 TBC1D13 HOXD12 MBD1 TSR3 ZHX1 IQCH MACROD2 CYB5R2 CTSA MFSD6 MLXIP MAST2 ERCC2 CNBD1 NCKAP1 USP40 SLC31A2 ACAD10 ZFR TEP1 SPPL2B DDX52 TTLL12 SMC1B CEP57 PDPK1 PPP4R2 PSAT1 GSK3B TTI2 IGHMBP2 AGTPBP1 VASN RBFA WASHC4 NRBP1 BUD13 SEC23IP VAMP2 CDK6 PPP2R5E DOC2B INTS4 LIG3 NEMP1 CD81 AMN1 TWSG1 TMEM147 APIP VTA1 MED17 TLCD4 COL12A1 GMEB1 METTL3 SLC35D1 PCID2 PFN4 EIF3J SLC1A2 PATJ VPS18 GALR2 RAB7A TSPAN18 STX6 ADAR SLC6A6 TOP2B DCTN1 SYT16 TM9SF4 NOAZFP MBTD1 NUP188 FGL1 GPX4 GOLGA7 DHDDS SEC16A CES5A ZSWIM8 SKAP1 PRCP RGN TNC DCAF7 CCDC12 WDTC1 STN1 GRB2 SDF4 FER1L6 USH2A MRM3 ATRN DARS2 FLVCR2 ACOT11 PSENEN PABIR2 WASL SSR3 GLUD1 RGS7 POLDIP3 JRKL SRP14 ESPL1 SRSF4 SLC27A4 WDR1 DLAT ZNF236 DMXL1 FUCA2 SERINC3 UBN2 FKBPL PCCA USPL1 SNRK SRPRB ANK2 GALK2 WDR25 MSRB1 GJB1 ZFAND1 WDR74 SPAG17 CAPN6 SAFB ABCB11 METAP2 H1-0 CNTLN OSBPL10 GINS3 DOCK11 WBP4 PAPOLG EIF3C FOCAD SLC7A9 LGR6 RPL6 STAT6 KRIT1 RWDD3 UBA5 IGF2BP3 SELENON POFUT2 DUOX1 PLEKHM2 RINT1 OTOP3 ODF2 AP3M2 TEX14 ARV1 CBY1 RWDD4 UNC13C ATG14 ARFIP1 ARHGAP1 ANKRD29 ZPR1 ZNF318 HVCN1 WNT16 PAN3 RBM7 PPFIA2 SWAP70 ACTN2 DCLK2 P4HB GFPT2 RBM18 RARB MORN3 RPLP0 GALNT16 DHX15 PPCS MAN2C1 KIAA0319L CREB1 PM20D1 DHCR7 CANT1 WTAP UXS1 TAGLN CHMP6 HID1 VWA3B HCLS1 PLPP4 ZBTB35 EXOC7 PTPN23 RNF157 FTSJ1 GAPDH RGS14 PDE2A R3HCC1 RPL17 TUT4 RPS27A ATP8A1 SVEP1 ZDHHC24 SLC44A2 CTSH ABAT PTF1A KCTD9 TTLL8 MLF1 LSM3 CIMAP3 ITGA4 FH KCNK9 TSTD1 MRPS23
Column: 41598_2023_47429_MOESM2_ESM.xlsx-Supplemental_Table_24-Unnamed_23
Caption: on the previously estimated genome size of 602 Mb (± 173 Mb))22 (Supplemental Table **S1**)  Supplementary Tables

Genes (505): SPAST SIK2 PDHX TBCE TFDP2 DDX3X HSPA4L RBX1 VRK1 GRM3 TIMM17A DICER1 GTF2E1 FAU CNTN5 KMT5B CARM1 PPFIA2 IGF2R DDX46 RSL1D1 LIN54 SIGMAR1 MAGI2 ACVR1C CHRNA1 RBL1 RPS17 AGO4 TARDBP HCFC2 PFAS PTCH1 TENM2 AFDN POLR3B PCSK2 CYBA TLX1 NOTCH2 TOMM22 ADRB2 DBR1 WIPI2 ALOX5 DLAT SETD2 PDCD2 DDX41 CUL1 PRSS3 FZD5 SLC15A2 SMURF1 DDX54 TP53 TP63 ASCL3 TUBA1A GDF11 TBX3 PKP4 LAMB1 NDUFA13 AMPD1 CCND1 SRCAP FBL MAP2K6 NOM1 PPP4R3A BOP1 PINK1 ZW10 IGF2BP3 SGK1 SNRPC CRYAB CAPN6 NIPBL EIF4EBP2 NRXN3 GRB2 NOL10 ARHGEF3 FAT4 SIRT1 TBXT FRMD7 HSPG2 GPC4 LAS1L FKBP8 IPO5 NCAPG2 RCC1 NACAD HPGDS DDX24 SIK3 HSF2 DDX39B METAP2 RACK1 KDM6A KRIT1 GSS ITGB6 FOXK1 NDUFS7 TNPO1 RPL35A RPL15 PRKAR1A CDKL5 SDHC ASH1L GSTO2 FUT8 CCNT2 GPN1 GAS2L1 ATL3 SART3 RPS27L MEGF6 HSPB1 KARS1 ACTL6A PDCD11 PAX5 MAP2K1 APP UBA52 CNOT6L PRPF4 TBX20 ATP9B ABCC5 SLC12A4 RPL14 MAP3K1 GLUD1 NAF1 CDA GNAL KDM2A CTSV GLRX5 USP47 NAT10 KMT5A IGDCC3 RET FGFR1 FKBP1B ATP6V0A1 AGRN IGHMBP2 MBTD1 CYP27B1 TFAP2D RBM27 CCNB2 CSMD3 TIMM44 ASNS AP1G1 PIAS2 TPTE2 BRPF1 RBBP7 TOP1 CTNNB1 ASCC1 OTOGL AK2 GOT1 NRP2 BAP1 WDR44 PDHA1 AHR FOXP2 MPP7 HNRNPR MCF2 RARB CACTIN ADCY5 PAK1 NPC1 IDH3A PKD1L2 BBS4 MCM2 COG4 TPM1 SLC9A2 OGDHL LIMK2 ASCL1 AMPH TAF9B EHMT2 NRP1 PIK3R3 RPS20 TRRAP SLC6A4 OSR2 UNC5B DNAJC2 FTSJ3 OMG ACTA2 MAEL ACOX1 ADCY8 ATP2B1 WDR33 NDUFS6 FOXO3 OSBPL6 SRSF4 CD81 NCOR1 DDX51 DIMT1 SMC4 TTC27 DERL2 MEF2A LEO1 RPL10A PEX5 CHRNA7 CDK1 FCHO2 SMARCA5 FOXA2 TNN TAF4B TBX1 AFG3L2 TEAD1 DLST CYCS MCM7 SOCS6 STK16 NOP56 ERCC6 FGF22 ACVR2A HNRNPK TDO2 SLC25A42 CCN1 RPL22 GPAM NDUFA10 MAP3K9 MRPL17 DLG3 GDPD2 SLC25A4 NF2 PEX13 PRELID3A NOC4L DUOX1 MEPCE EIF4E SMARCD3 ARID1B DOP1B ATF3 ENPP1 MTREX WDR74 SLC12A1 DHX37 NDUFS3 CSPG4 NDUFS8 PEX6 MORF4L2 WRN RPL11 HCFC1 CREB1 POLR3A RPS25 FOXH1 CACNA2D4 RBMS3 IGFALS PPP1R12A CSK TTN TIMP3 POU4F3 PDSS1 EARS2 MTA2 AKT3 SMARCA2 ADD1 CCNK MRPL11 XRN2 SRF CELF1 NDUFB7 RNF157 TNC PISD NDUFA9 RPS6KA1 SERPINI1 EPN2 SMARCE1 ECT2 IMP4 CAMK4 ATP5F1D PTPRD NLK PDHB RPL10 SEMA3C DDX27 CDC42 WDR36 XPO1 SLC22A5 ZNF384 DYRK1A ARNT MED12L NEK8 PPP1CC MDM2 RPL30 LARS2 DDX55 LRP2 TCF7 SLC68A1 NAV3 PAPOLG RIMS2 NCBP1 IRX6 NPEPL1 OTX2 QKI HNF1B SIX1 DYNLL1 GAPDH NOSTRIN TMPRSS11D SMAD2 TLN1 TRIM71 MYPN TUBA1B FEZ2 ARF6 PRPF40A POLR2A ATP5PB SBF2 RAB10 NFU1 HID1 SLC49A3 FEN1 STX1A PUM2 NOL8 FLVCR1 FMR1 NKX2-3 HNRNPA2B1 SLC25A3 IDH3G MAP3K7 MYD88 CDK11B SESN1 EPC2 PHOX2B TNR PTEN ZNF622 HIPK3 PABPC1L NDUFS1 SERPIND1 RPL24 MAP2K5 FGFRL1 SDHB DCBLD2 FKBP5 HOXB1 PRP4K CCNB1IP1 PKD2 GSK3B ERCC2 GATAD2B ANLN RPS15A NDUFAB1 TENT4B DDX10 AASDHPPT XYLT2 SMC3 BOC SLIT2 PLXNA4 CCKAR CAB39 PLCB4 PTPRK EMC1 TPO SCUBE3 RGMB NOP58 GNL3 SPNS3 INSR STAT6 NDST2 DHCR7 FOXF1 PLCG2 MED17 DDB1 PRKACB SOD1 MYH3 BRSK1 MPHOSPH10 ALPL DHX15 SURF6 HDAC2 NR5A2 MUC6 CYTH1 MYO1B ERBB2 NEDD9 IKZF2 H3C13 CYP2R1 SMARCC2 KIF1B QSOX1 RRP1B DUSP6 NOL9 GHSR SMAD5 FGF20 DKC1 DGCR8 POLR3C RTN1 HSPA8 RASAL2 ARHGEF11 EGR1 ADGRL2 EPHA5 AQR EXOSC10 HNRNPUL1 NDUFB9 INTS2 KRI1 CDC27 KCNA3 DVL2 TIMP2 API5 UBE2I NF1 PROX1 DDX20 FZD1 PRMT1 PPAN WDR18 ARAP3 NOP2 PSEN1 AVIL
Column: 41598_2023_47429_MOESM2_ESM.xlsx-Supplemental_Table_25-Unnamed_24
Caption: on the previously estimated genome size of 602 Mb (± 173 Mb))22 (Supplemental Table **S1**)  Supplementary Tables

Genes (206): ALPL PAM CACNA1G SLC6A4 FOXO3 JAK1 NPC1 CASP8 DUOX1 DENND4C SULT1C2 STXBP4 CBR3 HOXA13 GPAM EDIL3 RELN PLA2G1B PRDM2 SERPIND1 EZH1 GHSR SOX30 TFAP4 EGR1 PRKAR1A CYP4B1 TLR9 ENPP1 HSD17B10 CRHR1 CA4 ABCB11 SLC5A8 PRKACB SLC29A3 HNF1B EIF4E SLIT2 ATP6V0A1 PLCB4 AHR PTPN1 AKR1A1 ESRRG PTPRK OGA BCHE UQCRFS1 CDO1 PAX5 SIK2 ALDH2 FGFR1 RARB ASNS PTPRA CFAP45 NOTCH2 SI TPO PLCG2 SLC27A4 FGF20 ERBB2 PRKDC UROD BCAT1 MFGE8 UCP2 PAK1 CTNNB1 SRF FZD1 KEAP1 GDF11 AKT3 SLC9A2 CCND1 TBX3 TMPRSS9 PTH1R JMJD1C CORIN NME1 FOXA2 SLCO4A1 MMP2 FKBP1B RNF11 MAP2K1 ACTA2 ARNT GSK3B INSR MMP9 QDPR TAGLN ACAT1 TRIM24 EIF4EBP2 ACVR1C AGO4 GLI3 STAT6 NKX6-1 CSK AK2 PLA2G4A GOT1 FHL2 NR5A2 EIF4G3 SERPINI1 ATP2B1 MEF2A NEDD9 ABCC5 GATM ENPEP HSD17B4 CYP27B1 SSTR2 APEX1 SLC22A5 CALML3 GRB2 GNAT3 CAB39 ARSB ABCC1 CRYAB CTRL MUC6 CRHR2 ADCY5 NCF2 ACVR2A PTEN PDE5A DDO GAS2L1 CCKAR ADRA2B MELTF CPB2 TNC OTOGL ATF3 SCHIP1 PIAS2 NR6A1 SCPEP1 SMAD2 VAMP2 TOP2B TIMP3 RET PTCH1 MMP13 SRD5A3 ABCA12 SIRT1 GATA3 HSP90AB1 SRD5A2 ACADS EPHA5 TBC1D1 STX1A CYP2R1 PPAT ADCY8 ABCG2 FBN1 SMARCC2 BCO1 TNR ISL1 ACE PCSK2 MDM2 ANGPT1 SFTPD IGSF10 PRKAB1 GGH RAB10 NDST2 GNAL STARD3 TAT EHMT2 PIK3R3 NR1H4 RIMS2 FGF22 SGK1 CDK1 DBH BBS4 TXN GSTM3 F7 CTSV CCNA2
Column: 41598_2023_47429_MOESM2_ESM.xlsx-Supplemental_Table_26-Unnamed_24
Caption: on the previously estimated genome size of 602 Mb (± 173 Mb))22 (Supplemental Table **S1**)  Supplementary Tables

Genes (259): NACAD HSPA4L IKZF5 WDR74 ACVR1C PAF1 FOXA2 IDH3A TFAP2D MTA2 ABCF1 SNRPD2 MEIS2 NOTCH2 TLE4 AGO4 RRM2B NME1 MPHOSPH10 FZD5 MCM2 SPNS3 PDHA1 GJB1 SEMA6A HOXA13 SMC4 TLR9 TENT4B DMRTA2 MAD2L1 RACK1 RAD21 ERBB2 ROR1 CBR3 ARID2 GNAL POLG SMARCC2 PPP2R3C DDX39B TAF4B HSF2 ATP6V0A1 MCF2 TBX3 STAG1 NLK RNF157 SMARCD3 DDB1 DDX10 HNF1B FEN1 LEO1 DDX46 HSD17B4 ATP9B DIMT1 FOXO3 UTP15 HNRNPA2B1 MECOM HDAC2 ARID1B MED17 POLR3A FGF20 AHR FLVCR1 SLC20A2 HSD17B10 RARB MTREX SIK2 GAPDH USP39 TCF7 KDM6A PPP4R3A MORF4L2 SIRT1 GLI3 IDH3G FZD1 DONSON CDK1 MAP3K9 SF3B1 LAMB1 SMAD5 DDX24 PLA2G4A ACVR2A PDCD11 AKR1A1 CUL1 NKX6-1 TLN1 NOP58 CCNB3 CSDE1 ESPL1 RAB10 MMP13 SLC25A3 ECT2 PAPOLG SLC39A6 GRB2 ZIC4 ANLN DDX4 GATAD2B AK2 SERPINI1 SLC25A4 SMC3 RBX1 POLE2 NAF1 TRRAP LAMA5 GPS1 NAT10 SPO11 PKD2 MED12L GSK3B RSL1D1 ITGB6 CDC23 CTNNB1 PWP1 CDC27 NOSTRIN ZSWIM8 ELOB DMRT2 CNOT3 FOXF1 UBE2I SMARCA2 ORC5 CCNK SOD1 NCAPG2 UBA52 KMT2A GATA3 CSMD3 TCERG1 SERPIND1 ATF3 SRSF9 CACTIN PPIL4 SMARCE1 CCNA2 KRI1 NDUFS7 NOP56 PRPF4 RACGAP1 GIT2 DDX3X PTCH1 SF3A3 HNRNPR ZNF384 OSR2 TNIK CCND1 DVL2 BOP1 DGCR8 ANGPT1 SLIT2 EBNA1BP2 ATRX RCC1 ISL1 INTS1 ACTL6A STAT6 ADAMTS9 MED29 B4GALT3 NR5A2 MCM7 NCBP1 TP63 TENM2 SMARCB1 LIN54 DOP1B NIPBL SRSF4 WRN TPM1 PIAS2 HSP90AB1 TNR RPS13 PIWIL1 RPL11 DICER1 CTSV MCM3 FKBP5 DROSHA CHSY1 GNL3 GSTO2 RBBP7 FBL DDX6 JAG1 TIMM17A NFYC RET LFNG MGST1 COG4 UPF1 TTC27 ITGA6 SCHIP1 DHX15 PAK1 PSIP1 TCF4 DDX41 MAP2K1 PRPF19 DYNLL1 SMARCA5 ACTA2 TFDP2 ASB1 SRCAP PDCD2 IGSF10 SRD5A2 WDR18 MARK2 MYO1D NDUFB7 DACH1 UNC5B VRK1 GPN1 PRP4K TOP1 CCT6A METAP2 CAPN6 PABPC1L
Column: 41598_2023_47429_MOESM2_ESM.xlsx-Supplemental_Table_27-Unnamed_24
Caption: on the previously estimated genome size of 602 Mb (± 173 Mb))22 (Supplemental Table **S1**)  Supplementary Tables

Genes (41): SPMAP2L NOTCH2 STPG1 SPAG7 HIRA C4BPA ODF2 SPAG17 DYNLL1 JMJD1C GNAT3 SERPIND1 ATP2B1 TDRD1 CIMAP1D VIPAS39 CIMAP1A SPMAP2 SPATA22 SPATS1 TPM1 HEXB CCT6A NCF2 SPATA4 MFGE8 ELSPBP1 EDIL3 AK2 TDRD5 PACRG RACGAP1 AK1 CAPN6 SPATA17 SLC26A5 SPA17 ATP8B4 PCSK2 HSPA8 NME5
Column: 41598_2023_47429_MOESM2_ESM.xlsx-Supplemental_Table_28-Unnamed_24
Caption: on the previously estimated genome size of 602 Mb (± 173 Mb))22 (Supplemental Table **S1**)  Supplementary Tables

Genes (19): SPA17 SPATA17 SPMAP2 MFGE8 TEX26 SPMAP2L SEMA3C CIMAP1A SPAG17 CTNNB1 CIMAP1D EDIL3 DNAJB13 PACRG DMRT2 SOX30 STPG1 SLIT2 DMRTA2
Column: 41598_2023_47429_MOESM2_ESM.xlsx-Supplemental_Table_29-Unnamed_1
Caption: on the previously estimated genome size of 602 Mb (± 173 Mb))22 (Supplemental Table **S1**)  Supplementary Tables

Paper: PMC10686999 (part 2 of 4)
